Source: Rummagene, which extracts columns of genes from supplementary tables. Genes are given as human symbols even where the study used another organism, and not in the table's order.

Genes (6): RXRA, RARA, RXRB, AHR, NR3C1, RARG
Column: ehp16024.nxml-Table_1-Target_gene_symbol_s

Paper: PMC12165737
